Paper: PMC11531128
Gene lists read by software from the paper's tables and supplementary files (Rummagene). Names were converted to human gene symbols, whatever the organism studied; row order is not kept.

Column: 13148_2024_Article_1763.nxml-Table_2-Gene
Genes (13): PARP9 MX1 VMP1 IFIT1 NLRC5 HELZ2 TAP1 DDX60 IFIT3 PSMB8 KLHDC7B IFITM1 STAT1

Column: 13148_2024_Article_1763.nxml-Table_3-Gene
Genes (16): PUF60 SLC41A3 EMC1 IFIT1 PXDN AK9 GFPT2 IFITM1 RAB4B PARP9 PLBD1 CCL17 SDK2 STAT1 NLRC5 MX1

Column: 13148_2024_1763_MOESM2_ESM.xlsx-Supplementary_table_1-Unnamed_3
Genes (54): CALHM1 LAP3 HLA-F ZC3H3 TNXB SZRD1 APBA1 BCL2L12 KLHDC7B IFITM1 TSBP1 SDK2 DGKQ ZEB2 PSMB8 TAS2R38 UBE2H SLC41A3 APBB2 PARP9 GDF3 EMC1 PLBD1 PITPNM2 FBXL17 PUF60 MBOAT7 ASPRV1 MATN2 SCN11A MICALL2 GSTM3 ADORA3 ACACB NLRC5 GFPT2 AK9 RAB4B ITIH5 PLSCR1 CBFA2T3 TMEM131 CCDC66 CELSR1 MAN2A2 PHOSPHO1 LRRC18 GPATCH2L CEP85L FBXO31 SKI PXDN RPGRIP1 CCL17

Column: 13148_2024_1763_MOESM2_ESM.xlsx-Supplementary_table_2-Unnamed_3
Genes (60): HELZ2 POLDIP3 PDE7A IFIH1 CCL28 STAT1 B2M ADM5 LIPK SETD6 MYO1E HERC5 IFIT1 PLCD1 RABGAP1L MAML2 IFITM1 ADAR PTPRH PARP11 ACAP2 RGS2 SLC38A10 SPRTN APPL2 IRF7 ARHGAP22 STK24 EXOSC6 VRK2 PSMB8 PLBD1 EPSTI1 PARP9 IFFO1 SNTB1 MTRFR KLHDC7B TAP1 SBNO2 IFI44L MX1 BST2 MTCL1 SOCS3 NRP1 SIK2 BIRC5 TRERF1 LGALS3BP SLC8B1 CMPK2 SFI1 VMP1 DDX60 KCNQ3 SLC35B4 PARP14 ATG3 IFIT3

Column: 13148_2024_1763_MOESM2_ESM.xlsx-Supplementary_table_3-Unnamed_3
Genes (143): ZNF827 RABGAP1L HELZ2 IFI27 NLRC5 DNTT DUSP22 PNPT1 IFIT1 CMPK2 LIME1 LDB1 ABCA3 PITPNM2 CA6 WDR25 GSTM3 SLC41A3 GIGYF2 ATG3 GTPBP1 CEP85L IFITM1 STK24 RAB4B AIM2 MAN2A2 SGCE ABLIM1 CARS2 ISG20 EXOSC6 XRCC3 MGRN1 PLBD1 PRDM11 BCL3 MATN2 VARS1 GFPT2 NOP58 USP18 TRERF1 ICA1 BEST3 ISYNA1 CILP MTCL1 MARK2 HLA-F OAS3 OAS2 CCL17 CALHM1 PHOSPHO1 YPEL3 TIGIT ADCY7 CELSR1 MX1 PXDN GTPBP2 LY6E FKBP5 HLA-B TAP1 PUF60 ATP6V0C KLHDC7B EMC1 IFIT3 POLDIP3 CDC42BPB FBLN5 SOCS3 MCM7 DGKQ IFI44 SDK2 SLC38A10 ACACA PHRF1 MYO1E PSMB8 PDS5A TIAM2 VMP1 RAD52 ZNF598 ACAP2 TNXB DOCK3 TSBP1 UBE2H ADORA3 SETD1B ISG15 FLOT1 ACTN1 TASP1 BCL2L12 ADM5 PRMT1 PDE7A SCN11A DENND4B RPGRIP1 PLCD1 EPSTI1 MPRIP IFFO1 BIRC5 PARP9 TMEM131 PATL1 CACHD1 TRIM22 TRAF1 ITIH5 GPATCH2L PLSCR1 SZRD1 IRF7 ANKRD33B ATP10A CIMAP1B B4GALT1 SBNO2 LGALS3BP STAT1 TAP2 LAP3 FBXO31 SKI ZEB2 RIGI AK9 COQ8A EDN2 CX3CR1 ASPRV1 PARP14 IFI44L

Column: 13148_2024_1763_MOESM2_ESM.xlsx-Supplementary_table_4-Unnamed_1
Genes (141): CARS2 TASP1 ACACA PSMB8 MCM7 DGKQ IFIT1 PLCD1 CA6 ASPRV1 MPRIP PHOSPHO1 B4GALT1 TRIM22 NOP58 BEST3 TIAM2 VMP1 ICA1 EMC1 GTPBP1 IFFO1 MX1 TNXB IRF7 IFITM1 ATP6V0C VARS1 XRCC3 PRDM11 CALHM1 PDS5A PLBD1 FKBP5 ZNF827 FBXO31 PITPNM2 CIMAP1B RAD52 RABGAP1L SLC41A3 OAS2 LAP3 GIGYF2 EPSTI1 BCL2L12 TSBP1 MATN2 PARP14 SBNO2 PATL1 ITIH5 LGALS3BP DENND4B ANKRD33B CEP85L TAP1 CDC42BPB MYO1E STK24 BCL3 RIGI COQ8A TRAF1 IFI27 MAN2A2 SDK2 CELSR1 TMEM131 AK9 CX3CR1 PARP9 RAB4B STAT1 DNTT HLA-B TRERF1 CACHD1 MARK2 DDX60 DUSP22 POLDIP3 LIME1 TAP2 PLSCR1 NLRC5 WDR25 GFPT2 DOCK3 ZEB2 ADM5 TIGIT FLOT1 PUF60 IFIT3 ACAP2 MGRN1 RPGRIP1 GTPBP2 ISG20 LY6E ATP10A SCN11A KLHDC7B ABCA3 PDE7A UBE2H SKI OAS3 SZRD1 CILP YPEL3 HELZ2 SLC38A10 MTCL1 LDB1 USP18 ATG3 HLA-F PXDN PNPT1 EDN2 CCL17 BIRC5 SOCS3 IFI44L CMPK2 IFI44 SETD1B GSTM3 EXOSC6 ABLIM1 ISG15 ACTN1 ZNF598 GPATCH2L ADCY7 SGCE ADORA3 FBLN5 AIM2

Column: 13148_2024_1763_MOESM2_ESM.xlsx-Supplementary_table_5-Unnamed_8
Genes (380): AGAP2 USP10 TANGO2 TRIM22 MYO16 ZBTB7B CMPK2 HAL CCL28 NOTCH1 PDCD1 SLC41A3 DNTT JARID2 GABBR1 EMC1 BTG2 CORO1B DOCK3 PITPNC1 TTYH3 ITGA5 PTPRA DMTN TRIM8 TRIM15 RIGI PDCD11 COQ8A TMPRSS4 CAPN2 ICA1 ICOS PNRC1 MPHOSPH9 DGKA MPRIP PUF60 IFIT3 BDH1 TRIM14 CILP PARP9 ISG15 SLC45A4 PHACTR1 ISYNA1 TGFBR1 SLC4A1 IRF7 P3H2 HDGF P2RX4 HLA-F HACL2 ANKRD33B XRCC3 INSC CHADL BCL6 SGCE NMUR1 DAGLB C10orf95 BIK IFITM1 RECQL5 IL6R CAMP KRTCAP3 MX1 SOCS3 TRERF1 CSF2 OGFOD3 NCDN SCAI TRAM2 CARS2 KLF7 SFT2D3 AGPAT3 NYNRIN JAK3 PARP14 VKORC1L1 GNA12 CSF1 RUNX1 GPSM2 GRIN3B SNX20 PRKAR1B TOLLIP DAZAP1 AHRR FBLN5 GAPDH ACTN1 JAKMIP3 SPIRE2 PITPNA DAAM1 NDUFS8 IFI44L RIPOR2 CLASRP USP18 NPPA BUB1 RAB11FIP1 TAP1 KCNIP1 CMTM7 RBMS1 CUL3 UBE2H MYO1E SLFN12L CPNE2 MYT1 SLC38A10 NOP58 BMP2 KAZALD1 ACACA CTNNA2 EDN2 RFTN1 KCNQ1 SERPINF1 EIF4G1 CIRBP TRAF1 TBX1 FLOT1 ZNF827 PPP1R18 RARA ABCC4 CALHM1 SFT2D2 CA6 PDE7A ACACB STK32C LOXL1 HLA-B TAF2 AZU1 STAMBPL1 ZBTB12 RASA3 VDR SLC10A6 POU2F2 WDR25 PNPT1 ZNF511 VMP1 SBNO2 VARS1 TNFSF10 LIME1 DENND3 LAG3 OAS3 CD300LD RABGAP1L TMEM201 PITPNM2 IFT140 ACAP3 LAPTM5 FNDC5 MLLT1 MYO1D DDX60 NPAS3 SBF1 DTX3L SETD1B PSMB8 SSH1 PXDN RAB32 TAP2 PRDM16 TCEA3 GPR142 SERINC5 TIAM2 CD93 PRRT1 ZDHHC14 PLBD1 FKBP5 RAI1 SINHCAF ADM5 YPEL3 PIEZO1 ARSG PARP11 RCC2 FCSK TIGIT KCNK5 PAX5 OPCML MARK2 TIMP4 ECE1 PACS2 PTPRD C14orf93 HELZ2 PILRA TMEM196 ANKRD44 SLC20A1 GTPBP2 PPP2R5A SP140 CACHD1 LCN8 ALK USF2 LAP3 TXK LINGO4 MAP3K9 SMAP1 EPSTI1 IFIT1 ERCC1 VPS52 SLC29A3 TASP1 HOXA5 DIP2B RSAD2 GLIS1 LINGO3 LDB1 TUBB1 PTDSS2 DNAH10 HLA-E UBE2C WRAP73 FAM53B BCL3 CZIB DNAAF5 BMPR1A XAF1 GIGYF2 PLAGL1 MGRN1 PTBP3 CSNK1D LIMD1 PIM1 SKI STON1-GTF2A1L TBC1D4 STK24 CAMTA1 VPS28 EFHD2 NLRC5 USP2 DYRK1A BBS9 PRXL2A ADCY7 PRAM1 SLC1A5 IFI44 BIN1 RAD52 AIM2 LPCAT1 ARHGAP22 CDC42BPB GTPBP1 B3GNT8 BTBD7 CSGALNACT1 MUC4 SMAD3 ARHGEF3 ADD1 SYCE3 UCN2 KIF7 PARP12 CHST11 NRXN2 STAT1 GSE1 DSTYK BCL2L14 MYH10 ISG20 DOC2B RHBDL3 SH3PXD2B WDR64 SETBP1 FBRSL1 POLDIP3 TFDP1 KCNAB2 ADAR GNG2 HABP2 RAP1GAP2 FRMD4A MAST3 BST2 AVP PSMB9 TRIM6-TRIM34 STK40 TNRC18 RPTOR VENTX FOXP1 OSBPL10 HLA-A ARK2C B3GALT4 RXFP4 PLSCR1 SUCLG1 METTL9 IFFO1 LY6E SHANK1 GRB2 CEBPE SLC5A8 AGPAT2 TRIM69 TRIM71 DPEP2 MAN2A2 SCARB1 TPM4 ROBO1 NTHL1 MSI2 PILRB SLC40A1 ZEB2 KLHDC7B GNAO1 SIAH2 MAP3K12 FDX2 ABTB3 IFI27 ZNF418 KSR1 ERICH1 STRA6 HIVEP3 CTBP1 ATP6V0C LGALS3BP PRDM11 LRRC27 NBEAL2 DDR1 ANK1 CIMAP1B OAS2 RYBP

Column: 13148_2024_1763_MOESM2_ESM.xlsx-Supplementary_table_6-Unnamed_8
Genes (400): ZNF385A FKBP5 STK24 CCDC149 ZC3H3 OAS3 XRCC3 PARP12 GIGYF2 PCSK5 ABCC2 GPANK1 SIAH2 FLOT1 TAP1 RPTOR TBX1 CX3CR1 PDE7A SGPP2 CSGALNACT1 FBRSL1 EMC1 ST18 SDK2 PACS2 NPAS3 ABTB3 CSNK1E BDH1 SLC40A1 PIM1 ANKRD44 SCN11A HNRNPUL1 PTDSS2 RPGRIP1 SLC41A3 WDR25 CFD ACACB PARP11 GABBR1 FDX2 LAP3 ACACA HELZ2 ZNF561 IFI44L DNAAF5 ISG20 LINGO3 PLAGL1 IFFO1 MPRIP GSTM3 VILL MBOAT4 FGGY CEBPE MAST3 MX1 BIN1 ISG15 HAL IFT140 BMPR1A RGS12 ATAT1 VPS28 ZEB2 SLC35C1 LGALS3BP SZRD1 PPP1R18 VPS52 TFDP1 CBFA2T3 CAMP PNRC1 HLA-F DOP1B SNRPN GRIN3B MAD1L1 SYCE3 TIGIT RBMS1 MYG1 DNTT FAM53A ANKRD33B CIRBP SLC1A5 DTX3L PWWP2B CAPN2 AGPAT2 DOC2B RIPOR2 MARK2 RFTN1 CMTM2 PARP14 ZFP69 LINGO4 SLC25A38 CCDC9B CRIM1 ROBO1 CCL17 CDH5 EFNA1 MAP3K12 ITGA5 CCR2 PRDM1 PADI3 SCARB1 EIF4G1 USP18 PF4V1 SLC38A10 ARHGEF3 SGIP1 CA6 PPT2 CTNNA3 PCK1 CHLSN CELSR1 EPSTI1 ASAH1 CAMTA1 NLRP9 KLHDC7B ADCY7 RAB4B LOXL1 CPNE2 BCL2L12 SSH1 GTPBP1 AZU1 RALGDS ARK2C AGAP2 RABGAP1L PLBD1 ZDHHC8 MATN2 AGRN ATP6V0C IFITM1 CALHM1 MLLT1 STK40 HLA-B SPATS1 SETD1B PLD5 TOR2A PLEKHG2 TRIM2 FBXL17 TSBP1 PDCD1 WDR7 VENTX RCC2 DOT1L MAN2A2 SINHCAF AVP INPP5A TRIM69 WRAP73 STON1-GTF2A1L JARID2 GFPT2 RAI1 NBEAL2 CACNA2D4 CHST11 PRRT1 CCL28 ADCY2 MAP3K9 C1orf105 AIM2 TYW2 TANGO2 LIMD1 CACHD1 RFX2 TAP2 ACTN1 PXDN LRRC18 ZNF331 DAGLB ARAP1 LRRC27 NYNRIN PER3 KRTCAP3 PUF60 USP2 TIAM2 ABHD15 DOCK3 EXOSC6 B3GNT8 NOTCH1 APBA1 USP10 SP140 CILP MGRN1 GPSM2 ASB13 MYO1E GAPDH GLIS1 METTL9 GNG2 SH3PXD2B TASP1 EDN2 USF2 RSAD2 STAT1 PNPT1 HLA-A BTBD7 FAM53B TRAM2 DDR1 CD300LD PSD3 TNRC18 IFIT5 ISYNA1 TROAP COASY LCN8 ACY3 LDB1 GDF3 OAS2 TUB SOCS3 FRMD4A ATP10A DIP2B MPHOSPH9 CARS2 CUL3 IFI35 ADORA3 IFI27 ICA1 BCL3 CDC42BPB PLSCR1 HERC3 BCL2 ICAM3 IFIT3 PRKAR1B PSMB9 ABHD1 PILRA DGKA POLDIP3 ANK1 ACAP3 SLC45A4 GNA12 PRAM1 DGKQ RTN4RL2 TRIM14 REC8 SBF2 ERCC1 PTPRA DDO EFHD2 SGCE ZNF19 PITPNM3 CEP85L TACC1 GANAB CMPK2 LAG3 LAMA2 IRF7 AMOTL1 FNDC5 FBLN5 TM4SF5 VWA7 TRIM22 RRP12 SPNS2 KSR1 IFI44 UBE2H KIAA1549 RAD52 POU2F2 RIGI SH3BP5L LY6E DAZAP1 C10orf95 TNRC6B ZNF577 COQ8A ZNF827 VARS1 KCNAB2 SLFN12L PILRB SHANK1 CIMAP1B NMUR1 PPP1R10 BTG2 IFFO2 VARS2 PRDM11 SBNO2 ADAR ST3GAL1 SLC29A3 TRAF1 TIMP4 CACNA2D3 GTPBP2 APOBEC2 ADM5 SORD ACP2 RUFY1 ABAT LPCAT1 GRK2 RAP1GAP2 B3GNT7 TRERF1 PURB SBF1 TTYH3 UBE2C ADAP1 SPI1 CEND1 SLC4A1 HIVEP3 VMP1 HLA-E TMEM196 LIME1 BBS9 TENM4 CORO1B FXYD6 PHRF1 OXGR1 HSBP1 NDUFS8 YPEL3 PTBP3 AK9 PRDM16 MGAT5 BIRC5 ESD IFIT1 MAP3K6 C14orf93 TRIM8 DDX60 RYBP B3GALT4 NLRC5 XAF1 PARP9 CSF2 TXK HACL2 ICOS PSMB8 NOP58 SKI TRIM6-TRIM34 SLC10A6

Column: 13148_2024_1763_MOESM2_ESM.xlsx-Supplementary_table_7-Unnamed_3
Genes (164): BCL9L AIM2 BSN INPP5D OSM PIM1 ANKS3 SEC14L1 TCEA3 ZNFX1 PIEZO1 SAMD12 TTC39A APBA2 MYO1E SETD1B VGLL4 XXYLT1 CLU SBNO2 KCNAB2 SCFD2 DPEP2 NMUR1 TRERF1 GPRIN3 BANP NXN KLHL33 DENND4B PLBD1 TRIM71 LDLRAD2 CALHM1 GLIS1 BEND7 MPO DNAAF5 DAPK2 ADM5 BCL3 MAN2A2 SYNJ2 CHST11 RAB20 SYNPO VMP1 PLCH1 PIM3 BCL6 ATP6V1B2 CARS2 EPCIP ZNRF1 FOXK2 ICA1 KCNH6 NACC2 FBLN5 SLC7A11 NPFFR1 MGRN1 SLC29A3 MIDEAS PAQR5 GSDMC BDH1 CDC42BPB CARS1 CDHR2 APOBR INPP5A RPS6KA2 NOP58 TNFSF10 IBA57 SLC43A2 CPNE2 STON1-GTF2A1L BTBD9 SOCS3 NCDN NHERF2 PNPO SREBF1 UGGT1 LY86 ABCA3 NPDC1 DHX16 SLC38A10 SLC10A6 BLCAP ZNF687 MXD3 PHGDH CAMP WARS1 DTNB ARHGAP27 NAV2 SLC43A1 ARSG PACS2 NFASC FLAD1 NOD2 WRAP73 TOLLIP NCBP3 PIK3IP1 IFITM1 FKBP5 CHD2 ITGB2 LDB1 PHOSPHO1 SLC51A PTPN7 ARHGEF3 SLC7A5 MPRIP RARA POLK NFE2L1 SLC9A1 SSH1 ZEB2 OXER1 SND1 MYO5C NFATC3 FRMD4A RAP1GAP2 SEMA5A SFT2D3 METTL9 SCARB1 TRAF1 ICAM5 MAEA PALM MUC4 TMEM91 MRTFA LIPC TNIP2 EMC1 PACSIN1 SELPLG SH2B2 NFE2L2 SLC1A5 MAML3 CACNA1C CEBPE AHRR SRF KIF21B SAMD14 MCF2L ETV3L LEPROTL1 RNF216

Column: 13148_2024_1763_MOESM2_ESM.xlsx-Supplementary_table_8-Unnamed_3
Genes (144): GPATCH2L DOCK3 NOP58 CACHD1 IFIT1 PHOSPHO1 ACTN1 MPRIP HLA-F TNXB ZEB2 CILP IFI44 FLOT1 PARP9 IFI44L AK9 OAS3 STAT1 MGRN1 GFPT2 EXOSC6 B4GALT1 TRIM22 RPGRIP1 PDE7A PATL1 MARK2 VARS1 ITIH5 DENND4B ABCA3 PLBD1 MCM7 SLC41A3 PNPT1 TIAM2 DGKQ PITPNM2 TIGIT ASPRV1 YPEL3 TRAF1 ACAP2 XRCC3 LDB1 COQ8A ADCY7 PRMT1 NLRC5 MYO1E AIM2 CA6 CEP85L CALHM1 DNTT CDC42BPB MATN2 MTCL1 RAB4B ISG20 TAP1 PUF60 SDK2 ZNF827 TAP2 ATP10A TSBP1 PRDM11 BCL2L12 BIRC5 RAD52 IFI27 PXDN IFITM1 SBNO2 CCL17 IRF7 PARP14 HLA-B SETD1B PDS5A ANKRD33B GTPBP1 MX1 WDR25 SOCS3 CMPK2 PHRF1 SCN11A PLSCR1 LAP3 USP18 SKI LY6E LIME1 SZRD1 ICA1 SGCE ABLIM1 KLHDC7B EMC1 ATG3 ACACA VMP1 DUSP22 FBLN5 DDX60 TRERF1 CELSR1 GTPBP2 POLDIP3 BCL3 UBE2H CX3CR1 STK24 FBXO31 BEST3 ADORA3 ATP6V0C EPSTI1 IFIT3 RABGAP1L HELZ2 SLC38A10 IFFO1 CIMAP1B ISYNA1 LGALS3BP MAN2A2 PSMB8 GSTM3 PLCD1 RIGI EDN2 ISG15 CARS2 FKBP5 TMEM131 GIGYF2 TASP1 OAS2 ADM5 ZNF598

Column: 13148_2024_1763_MOESM2_ESM.xlsx-Supplementary_table_9-Unnamed_3
Genes (113): MYO1E DENND4B DOCK3 TRERF1 POLDIP3 PARP14 ISG20 GIGYF2 CILP DNTT DUSP22 SGCE LY6E LAP3 XRCC3 EDN2 HLA-B ZNF598 GTPBP2 TRAF1 ADM5 MPRIP DDX60 PXDN CALHM1 OAS2 B4GALT1 MCM7 TIAM2 SLC38A10 ASPRV1 IFIT3 IRF7 ANKRD33B VMP1 MGRN1 SKI RABGAP1L CDC42BPB ICA1 KLHDC7B PITPNM2 FBLN5 ISYNA1 PLBD1 MX1 BEST3 NOP58 ABLIM1 ADCY7 RAD52 PRDM11 IFIT1 TIGIT USP18 CIMAP1B YPEL3 PHRF1 ACACA PNPT1 MARK2 GFPT2 COQ8A PDE7A ACTN1 TAP1 WDR25 RIGI TRIM22 BCL3 CA6 ZNF827 CARS2 STAT1 OAS3 HELZ2 MTCL1 SOCS3 IFI44L TAP2 PLSCR1 VARS1 EMC1 CACHD1 IFITM1 PHOSPHO1 PRMT1 CX3CR1 CMPK2 PARP9 PSMB8 NLRC5 PLCD1 PATL1 ATP10A TASP1 LGALS3BP EPSTI1 IFI27 HLA-F ZEB2 IFI44 FLOT1 STK24 AIM2 IFFO1 GTPBP1 TNXB LDB1 GPATCH2L FKBP5 ISG15 ATP6V0C

Column: 13148_2024_1763_MOESM2_ESM.xlsx-Supplementary_table_10-Unnamed_3
Genes (102): B4GALT1 PDS5A TASP1 BIRC5 ITIH5 OAS2 POLDIP3 SGCE IFITM1 NOP58 VMP1 OAS3 GFPT2 ABCA3 CELSR1 ADORA3 IFFO1 SDK2 KLHDC7B CCL17 GSTM3 TAP1 HELZ2 FBXO31 GPATCH2L ICA1 PLSCR1 PXDN CEP85L COQ8A LIME1 MGRN1 UBE2H PLBD1 TAP2 SLC41A3 ZNF827 PDE7A CILP PARP14 EDN2 SCN11A SBNO2 IFI44L TSBP1 ZEB2 PHRF1 CALHM1 RAB4B WDR25 RABGAP1L EXOSC6 CA6 LAP3 PITPNM2 MAN2A2 ASPRV1 MYO1E DDX60 TMEM131 CMPK2 EPSTI1 MATN2 SLC38A10 ACTN1 AK9 ISG15 USP18 LDB1 ACAP2 STAT1 SZRD1 NLRC5 PSMB8 IFIT1 YPEL3 DNTT LGALS3BP ABLIM1 IFI44 BCL2L12 RPGRIP1 PLCD1 PUF60 BCL3 DUSP22 IFI27 MX1 ATG3 HLA-F ADCY7 SOCS3 IRF7 LY6E DGKQ PHOSPHO1 DENND4B IFIT3 TRAF1 PARP9 EMC1 SETD1B
